Paper: PMC8379346
Source: Rummagene, which extracts columns of genes from supplementary tables. Genes are given as human symbols even where the study used another organism, and not in the table's order.

Column: mmc6.xlsx-Annotation-Gene_Symbol
Caption: Supplemental Table S6
Genes (32): CAPZB, FGB, FCER1G, ANGPTL6, TUBB1, ITGB1, RSU1, MYH9, ITGA6, VWF, PON1, EEF1A1, THBS4, FGG, FBN1, COLEC10, TLN1, TUBA1B, TUBA4A, CCT2, MYL12A, MT1G, CAVIN2, ACLY, CAP1, FGA, CCT3, F13B, VCP, CD151, PSMB8, BSG

Column: mmc7.xlsx-Annotation-Gene_Symbol
Caption: Supplemental Table S7
Genes (47): CPB2, KNG1, MST1, C5, SERPINC1, C9, F2, SERPINA4, F10, ANGPT1, C1S, F9, C4BPB, C4A, C7, CFH, C1QA, C8A, C6, HRG, PROS1, MASP1, GSN, CFHR1, CEMIP, C8G, F12, FTH1, PF4V1, C4BPA, APOA4, VTN, MASP2, CFP, C3, MMRN1, FSTL1, C8B, H4C9, SERPINF2, C1QC, LRP1, SERPIND1, LYZ, C1QB, CFHR5, SPP2
